Paper: PMC8607722 (part 1 of 20)
Source: Rummagene, which extracts columns of genes from supplementary tables. Genes are given as human symbols even where the study used another organism, and not in the table's order.

Column: 40246_2021_368_MOESM3_ESM.xlsx-DE-ACC-Supplementary_Table_4A_List_of_differentially_expressed_genes_overlapped_in_4_tests_across_clusters
Caption: We have used single-cell RNAseq data from **3**  Additional file 3. Supplementary Tables - 4, 10, 13, 14, 17, 18, 19
Genes (517): AASS, ABI2, ABTB3, ACTN1, ADAM23, ADAMTS3, ADARB2, ADCYAP1R1, ADGRG1, ADGRL2, ADRA1A, AK5, AKAP7, ALCAM, ALDOC, ANKMY2, ANKRD10, ANKRD36B, ANKRD44, ANO3, AP1G2, AP1S2, APOE, ARAP2, ARHGAP29, ARHGAP32, ARHGEF3, ARL4A, ARL4C, ARPP19, ART3, ARX, ATL1, ATP1A3, ATP1B2, ATP2B1, ATP2B4, ATP6V1H, ATRNL1, B2M, BAIAP2, BCAT1, BDNF, BHLHE41, BTBD10, BTBD9, C11orf87, CA10, CA2, CACNA1E, CACNA2D1, CACNB2, CALB2, CALY, CAMK1D, CAMK2A, CAMK2N1, CAMKK1, CAMKK2, CAMTA1, CBLN2, CCDC144A, CCDC50, CCK, CCPG1, CD47, CDC40, CDH10, CDH12, CDH13, CDH18, CDH9, CDK6, CELF2, CERCAM, CHN1, CIRBP, CLK4, CLMN, CNKSR2, CNR1, CNTN6, CNTNAP4, COG6, COL11A1, COL12A1, COL21A1, COL24A1, COL25A1, CPNE9, CRACD, CRACDL, CREG2, CRH, CRHBP, CRIP2, CRYAB, CSMD1, CSMD3, CSRNP2, CST3, CTNNAL1, CXCL14, CXXC4, DCN, DDR1, DDRGK1, DGKA, DGKB, DGKD, DIP2A, DLC1, DLG2, DLGAP1, DLGAP2, DLX1, DNAJC10, DNER, DOCK10, DPYD, DTWD1, DZIP3, ECE2, EDIL3, ENC1, ENTPD3, EPHA4, ERBB4, FAR1, FAT1, FBXW7, FGFR1, FGFR1OP2, FGFR2, FHL1, FNBP1L, FOXP1, FSTL5, FTH1, GABRA2, GABRB3, GAD1, GAD2, GAP43, GDAP1, GLS, GLUL, GOLGA8A, GOLIM4, GPATCH2, GPR137C, GPR22, GPRC5B, GRAMD2B, GRHL1, GRIA1, GRIA2, GRIK1, GRIN3A, GRIP2, GRM1, GSN, GUCY1A2, GUK1, GULP1, HACE1, HAPLN1, HHATL, HLA-A, HLA-B, HLF, HMGCR, HNRNPLL, HOMER1, HOPX, HRH2, HSPA12A, HSPH1, HTRA1, HYCC2, IFT57, IGF1, IGL, IL6ST, INPP4A, INTS10, ITGB8, ITM2B, ITM2C, ITPR1, JMJD1C, KALRN, KCNA1, KCNAB3, KCNH3, KCNIP1, KCNIP4, KCNK1, KCNMA1, KCNQ5, KCNV1, KCTD16, KCTD4, KIAA1217, KIAA1549L, KIT, KLF12, KLHL2, KLHL5, KSR2, LAMB1, LAPTM4B, LDB2, LGI2, LHX6, LMO3, LMO4, LPIN2, LRP1B, LRRC28, LRRIQ1, LRRTM4, LUZP2, LYPD8, LZTFL1, MACIR, MAF, MAL2, MAP2K1, MAP4K3, MAP6, MAPK1, MAPK10, MARCKSL1, MAST3, MBNL2, MCTP1, MEIS3, MGLL, MICAL2, MLIP, MLLT11, MMD, MMP16, MNAT1, MOXD1, MRTFB, MSI2, MT-ATP6, MT-ATP8, MT-CO2, MT-CO3, MT-ND2, MT-ND3, MT-ND4, MTMR12, MTSS1, MTUS1, MYOM2, MYSM1, NAA25, NAB1, NAGPA, NBN, NCAM2, NCKAP5, NDFIP2, NDN, NDRG2, NECAB1, NELL2, NETO1, NEUROD6, NFIB, NGEF, NIN, NLK, NNAT, NPAS3, NPTX1, NPTX2, NPY1R, NR2F2, NR3C1, NR4A2, NRCAM, NRIP3, NSG1, NSG2, NTM, NTN4, NWD2, NXPH1, NXPH2, NYAP2, OGA, OGT, OLFM1, OPTN, OR14I1, P2RX7, PALLD, PARM1, PAWR, PCDH11X, PCDH15, PCDH19, PCDH9, PCP4L1, PDE1A, PDE1C, PDE2A, PDE4B, PDP1, PDZD2, PEX5L, PHLDB1, PHLDB2, PHTF2, PI4KA, PIK3R1, PIP4K2C, PIP5K1B, PITPNC1, PLCE1, PLCH1, PLCXD3, PLEKHA1, PLK2, PLPPR1, PLXNB1, PNOC, PODXL2, PON2, PPFIA2, PPFIBP1, PPP1R1A, PPP3CA, PPP4R4, PREX2, PRKAG2, PRKAR2B, PRKCB, PROX1, PRRC2C, PSAP, PSD3, PSRC1, PTCHD1, PTCHD4, PTER, PTGDS, PTHLH, PTK2, PTK2B, PTN, PTPRK, PTPRM, PTPRR, PTPRZ1, QKI, R3HDM1, RAB15, RAB3B, RAB3IP, RAB40B, RALYL, RAMP1, RAP1GAP, RAPGEF2, RAPGEF3, RAPH1, RASA2, RASGRP1, RASSF4, RBFOX1, RBM26, RBM48, RBMS3, RDX, RELCH, RELN, RFX3, RGS4, RHOBTB3, RIT2, RNASET2, RND3, ROCK2, RPS6KA5, RPS6KA6, RSRP1, RUNX1T1, RXFP1, RYR1, S100B, SATB2, SCG3, SCHIP1, SCN3B, SCN9A, SCPEP1, SCRG1, SEC14L5, SEMA3E, SENP7, SERP1, SESN3, SEZ6L2, SH3BGRL2, SH3GL2, SHANK2, SIPA1L1, SKIC3, SLC17A7, SLC1A2, SLC1A3, SLC24A3, SLC35F3, SLC39A10, SLC60A1, SLC6A1, SLF1, SLIT1, SLIT3, SLN, SMAD3, SMIM43, SNAP25, SNCA, SNTB2, SON, SORBS2, SOX2, SOX6, SPARCL1, SPEF2, SPHKAP, SPOCK2, SPOCK3, SPP1, SRPK1, SRSF5, SST, SSX2IP, ST8SIA3, STARD4, STX1A, STXBP5, STXBP5L, SV2B, SYN2, SYN3, SYNE1, SYNJ2, SYNPR, SYTL2, TAC1, TAC3, TAFA1, TANC2, TARBP1, TCF4, TCIM, TENM1, TESC, TESPA1, THEMIS, THSD7A, TIAM1, TIMP2, TLE2, TLK1, TMEM178A, TMEM233, TMEM67, TMX3, TNFRSF25, TNPO1, TPD52, TRA, TRIM22, TRIM36, TRIM9, TRMT9B, TYRO3, UCHL1, UGGT2, UGP2, UNC80, UTRN, VCAN, VCF1, VIP, VPS13A, VSNL1, VSTM2A, VWA5A, VXN, WASF1, WASF3, WDR17, WIF1, WLS, YWHAH, YWHAZ, ZBBX, ZBTB20, ZDHHC23, ZFHX4, ZMAT4, ZNF184, ZNF365, ZNF385D, ZNF441, ZNF536, ZNF706

Column: 40246_2021_368_MOESM3_ESM.xlsx-DE-ACC-Unnamed_1
Caption: We have used single-cell RNAseq data from **3**  Additional file 3. Supplementary Tables - 4, 10, 13, 14, 17, 18, 19
Genes (424): AASS, ABI2, ABLIM1, ABTB3, ACTR2, ADARB2, ADCYAP1, ADD3, ADGRB3, ADGRF5, ADGRV1, ADTRP, AGBL4, AMIGO2, ANKRD36B, ANLN, ANO3, ANO4, ANXA5, AP1S2, APOE, ARHGAP29, ARHGAP32, ARHGEF3, ARL15, ARL4C, ARPP19, ARPP21, ARX, ATL1, ATP1A3, ATP1B2, ATP6V1G2, B2M, BAALC, BACH1, BRK1, BTBD10, BTG1, BTNL9, C11orf87, CA2, CADPS2, CALCRL, CALM2, CAMK2D, CAMKK2, CANX, CAPS2, CCDC175, CCDC68, CCN2, CCPG1, CCSER1, CD24, CD81, CDH10, CDH18, CDH8, CDH9, CDK14, CELF2, CFAP221, CFLAR, CHN1, CLK4, CLU, CNGB1, CNKSR2, CNTN3, COBLL1, COL11A1, COL21A1, COL22A1, COL24A1, COL25A1, COL5A2, CPNE4, CPNE9, CRHBP, CRTAC1, CRYM, CST3, CXCL14, CYP4X1, DCAF6, DCLK1, DCN, DDR1, DGKB, DGKD, DGKG, DGKH, DIP2A, DLC1, DLG1, DLGAP1, DLGAP2, DLX1, DNAH6, DNAJC1, DNER, DOCK10, DPY19L1, DRC11, DUSP6, DYNC2I1, DYNC2LI1, DYNLT3, DZIP3, ELAVL4, ELMOD1, ENC1, EPHA3, EPHA4, ERBB4, ERC1, ETS2, FAM13A, FAM81A, FAR1, FAT3, FBXW7, FHL1, FLRT2, FOXP1, FRMD3, FTH1, FYRD1, FZD3, GABRA2, GABRA5, GABRB3, GABRG2, GAD1, GAD2, GAP43, GDA, GGCT, GLRA3, GLS, GLUL, GNAL, GOLT1B, GPR22, GPRC5B, GPX3, GRB14, GRIK1, GRIK3, GRIP2, GRM2, GRM7, GULP1, HACE1, HAPLN1, HIPK2, HLA-A, HOMER1, HOPX, HS6ST3, HSPA5, HSPB3, HSPH1, HTR2A, HTRA1, ICA1, IGF1, IL1RAPL2, IL6ST, IPCEF1, IRAG2, ITM2C, ITPR2, KALRN, KCNH5, KCNH7, KCNIP1, KCNIP2, KCNIP4, KCNK1, KCNQ5, KCNV1, KHDRBS2, KHDRBS3, KIAA0319, KIAA1217, KIAA1549, KIT, KLHL32, KLHL5, LDB2, LGI2, LHFPL6, LHX6, LIN7A, LINGO2, LIPA, LMO3, LMO4, LRRC28, LRRIQ1, MAF, MAL2, MAN2A1, MAPK10, MARCKSL1, MBNL2, MEF2C, MICAL2, MLLT11, MNAT1, MOBP, MRTFB, MT-ND3, MT2A, MTSS1, MTUS1, N4BP2, NAP1L1, NAPEPLD, NCKAP5, NDFIP2, NDN, NDRG2, NDST3, NDUFA5, NECAB1, NEDD4L, NEFL, NEFM, NEGR1, NELL2, NEUROD6, NFE2L2, NFIA, NIPAL2, NIT2, NKAIN2, NMRK1, NPAS2, NPAS3, NPY1R, NR2F2, NR4A2, NRCAM, NREP, NRIP3, NRSN1, NTM, NTNG1, NUAK1, NWD2, NXPH1, NXPH2, NYAP2, OLFM1, OLFM3, OTOGL, PAK1, PAWR, PCDH11X, PCP4, PCP4L1, PCSK1, PDE1A, PDP1, PDZD2, PEX5L, PGM2L1, PHACTR1, PHLDB2, PHLPP2, PI4KA, PIK3C3, PIK3R1, PIP5K1B, PITPNC1, PLCE1, PLCH1, PLK2, PLP1, PLPPR1, PLXNB1, PNOC, PON2, PPEF1, PPFIBP1, PPP1R21, PREX2, PRKCA, PRKCB, PROX1, PRUNE2, PSAP, PSD3, PTER, PTN, PTPRD, PTPRK, QKI, R3HDM1, RAB27B, RAB3B, RAB3IP, RALYL, RAPGEF3, RAPGEF5, RAVER2, RBM48, RBMS3, RELN, RFX3, RGS12, RGS4, RHOBTB1, RIMS2, RIMS3, RNASET2, RND3, ROBO1, RORB, RPS6KA2, RSRP1, RXFP1, S100B, SATB2, SCAI, SCHIP1, SCN3A, SCPEP1, SEMA3C, SENP7, SERPINE2, SH3GL2, SLC17A7, SLC1A3, SLC20A1, SLC24A3, SLC25A36, SLC30A3, SLC38A11, SLC39A10, SLC5A3, SLC60A1, SLC6A1, SLF1, SMYD2, SNAP25, SNCA, SNTG1, SNX10, SON, SOX2, SOX6, SPHKAP, SPOCK2, SPOCK3, SPP1, SRSF7, SST, SSX2IP, ST6GAL2, ST6GALNAC5, STARD4, STMN1, STMN2, STRBP, STX1A, STXBP5L, SULF1, SV2B, SYN2, SYNPR, SYT16, SYT4, SYTL2, TAC1, TACC1, TAFA1, TAFA2, TARBP1, TASP1, TCF12, TCIM, TF, THRB, THSD7A, TM6SF1, TMEM47, TMSB10, TMX3, TNNT2, TPD52L1, TPM3, TRABD2A, TRIM9, TUBA1B, UBE2E3, UCHL1, UNC13C, VCAN, VCF1, VEZT, VIP, VPS13A, VSNL1, VWA5A, WASF1, WDR17, WIF1, WLS, YWHAH, YWHAZ, ZBBX, ZBTB20, ZC2HC1A, ZDHHC21, ZDHHC23, ZFHX4, ZNF385D, ZNF449, ZNF536, ZNF608

Column: 40246_2021_368_MOESM3_ESM.xlsx-DE-ACC-Unnamed_2
Caption: We have used single-cell RNAseq data from **3**  Additional file 3. Supplementary Tables - 4, 10, 13, 14, 17, 18, 19
Genes (2165): AAAS, AAGAB, AAK1, AASDH, AASDHPPT, AASS, ABCA2, ABCA5, ABCA7, ABCD3, ABCE1, ABHD10, ABHD13, ABHD16A, ABI2, ABTB3, ACAA1, ACACA, ACADM, ACADSB, ACADVL, ACAP2, ACAT1, ACAT2, ACER3, ACIN1, ACLY, ACO2, ACP1, ACSL3, ACSL4, ACSL6, ACTR10, ACVR2A, ACYP1, ADAM22, ADAM9, ADARB2, ADAT2, ADCY2, ADCYAP1R1, ADGRG1, ADGRL2, ADGRL3, ADH5, ADIPOR1, ADK, ADRA1A, ADSS2, AGAP2, AGBL4, AGK, AGL, AGO2, AGPAT4, AGPAT5, AGTPBP1, AHCYL1, AHNAK2, AIG1, AK3, AKAP11, AKAP13, AKAP6, AKR1B1, AKTIP, ALCAM, ALG13, ALG5, ALKBH6, ALMS1, AMER2, AMN1, AMY2B, ANAPC4, ANAPC5, ANAPC7, ANK2, ANK3, ANKDD1A, ANKFY1, ANKH, ANKMY2, ANKRA2, ANKRD10, ANKRD11, ANKRD18A, ANKRD18B, ANKRD20A1, ANKRD24, ANKRD26, ANKRD28, ANKRD30B, ANKRD36, ANKRD36C, ANKRD44, ANO5, ANXA7, AP1G1, AP1S2, AP2M1, AP3M1, AP3M2, AP3S1, AP5M1, APBB3, APEX1, APLP1, APLP2, APMAP, APOD, APPBP2, APPL1, ARB2A, ARF3, ARF4, ARF5, ARFGEF3, ARGLU1, ARHGAP12, ARHGAP21, ARHGAP24, ARHGAP32, ARHGEF3, ARHGEF7, ARL4C, ARL5A, ARL6, ARL6IP1, ARL6IP5, ARL8B, ARMC8, ARMCX1, ARMCX4, ARNT2, ARPC1A, ARPC3, ARPP19, ARPP21, ARV1, ASAH1, ASAP2, ASB8, ASNS, ASPH, ASTN1, ATAD1, ATF2, ATF4, ATF6B, ATG2B, ATG4C, ATG5, ATL1, ATL2, ATOSA, ATP10D, ATP13A2, ATP13A4, ATP1A1, ATP1A3, ATP1B1, ATP1B3, ATP2A2, ATP2B2, ATP2C1, ATP5F1B, ATP5IF1, ATP5MC1, ATP5MC2, ATP5MC3, ATP5MG, ATP5PD, ATP6AP1, ATP6AP2, ATP6V0B, ATP6V0D1, ATP6V0E2, ATP6V1A, ATP6V1B2, ATP6V1D, ATP6V1E1, ATP6V1G1, ATP6V1H, ATP8A1, ATPSCKMT, ATXN10, ATXN3, ATXN7L3B, AUP1, AZI2, B2M, B3GALNT1, B3GALT2, B3GLCT, B4GAT1, BACE1, BACH1, BAZ1B, BAZ2A, BAZ2B, BBS1, BBS2, BBS7, BCAN, BCAP29, BCAT1, BCL11A, BCS1L, BDH1, BDP1, BEX4, BHLHE41, BIRC2, BIVM, BLOC1S2, BMPR2, BNIP2, BNIP3L, BOD1L1, BPNT2, BPTF, BRD4, BRSK1, BRSK2, BSG, BTBD10, BTBD8, BTG1, BTRC, C11orf71, C12orf76, C14orf119, C1GALT1, C1GALT1C1, C1orf52, C2CD5, C4orf50, C5orf15, C5orf63, C6orf120, C6orf62, C7orf25, C9orf72, CACNA1A, CACNA1B, CACNA1D, CACNA2D1, CACNA2D3, CACNB2, CACNB4, CACNG3, CACNG8, CADM1, CADM2, CALB1, CALB2, CALY, CAMK4, CAND1, CANX, CAP2, CAPN7, CAPS2, CAPZA1, CAPZA2, CASD1, CBR1, CBR4, CBX3, CCAR1, CCDC144A, CCDC50, CCDC88A, CCDC90B, CCK, CCNC, CCNDBP1, CCNG1, CCNH, CCNI, CCNL1, CCNT2, CCPG1, CCS, CCT2, CCT3, CCT4, CCT5, CCT6A, CCT8, CD164, CD200, CD46, CD47, CD59, CD99L2, CDC123, CDC23, CDC27, CDC42, CDC42BPA, CDC42BPB, CDC50A, CDC7, CDH10, CDH13, CDH18, CDH9, CDK12, CDK17, CDK5, CDK5RAP1, CDK5RAP2, CDK5RAP3, CDKL2, CDO1, CDS1, CDS2, CELF2, CELF4, CELF5, CENPT, CEP126, CEP15, CEP20, CEP290, CEP350, CEP41, CEP70, CEPT1, CERS5, CERS6, CFAP20, CFAP44, CFAP46, CGGBP1, CGRRF1, CHCHD7, CHD2, CHD3, CHD5, CHGB, CHKA, CHL1, CHORDC1, CHRD, CHUK, CHURC1, CIBAR1, CISD1, CISD2, CKAP5, CLASP2, CLCC1, CLCN3, CLCN6, CLDN12, CLDND1, CLIP1, CLIP3, CLK1, CLK4, CLN5, CLOCK, CLSTN1, CLTC, CLU, CLVS2, CMAS, CMPK1, CMYA5, CNBP, CNOT10, CNOT8, CNR1, CNRIP1, CNTN1, CNTN3, CNTN4, CNTN5, CNTNAP2, CNTNAP4, CNTNAP5, COA5, COG3, COG6, COL16A1, COL25A1, COL5A2, COL9A1, COMMD10, COMMD2, COMMD3, COMMD7, COMMD8, COPA, COPB2, COPE, COPS3, COPS4, COPS5, COQ6, COQ9, CORO1C, COX11, COX4I1, CPD, CPEB2, CPEB4, CPLANE1, CPNE3, CPSF6, CRBN, CREBZF, CREG1, CRH, CRHBP, CRK, CRLS1, CRTAC1, CRYZL1, CSDE1, CSE1L, CSGALNACT2, CSMD3, CSPP1, CSRNP2, CSRNP3, CSTF3, CTSA, CTSB, CTSF, CTSL, CUEDC2, CUL2, CUL3, CUL4A, CUL4B, CXADR, CXCL14, CYB5B, CYC1, CYLD, CYP2R1, CYP4X1, CYP51A1, CYRIA, CYRIB, CYTH1, DALRD3, DCAF10, DCLK1, DCN, DCP2, DCTN4, DCUN1D4, DDB1, DDHD1, DDIT3, DDOST, DDX1, DDX17, DDX24, DDX27, DDX3X, DDX3Y, DDX47, DDX5, DDX6, DEGS1, DELE1, DENND11, DGKB, DGKE, DGKZ, DHPS, DHRS7, DHX29, DIMT1, DIP2B, DKK3, DLD, DLGAP1, DMD, DMWD, DMXL1, DNAAF9, DNAJA4, DNAJB11, DNAJB14, DNAJB6, DNAJB9, DNAJC10, DNAJC6, DNER, DNM1L, DNM3, DOCK10, DOCK3, DOCK7, DOCK9, DPAGT1, DPH7, DPM1, DPP10, DPP8, DPY19L2, DPYSL2, DRAM2, DST, DSTN, DUSP12, DYNC1LI2, DYNC2I1, DYNC2LI1, DYNLRB1, DYNLT1, DYNLT3, DZIP1, DZIP3, ECD, EDEM3, EDIL3, EDRF1, EFHC1, EFR3A, EI24, EID1, EIF2B1, EIF2B3, EIF3E, EIF3H, EIF3I, EIF4A2, EIF4G2, EIF4G3, EIF5, EIF5B, ELAVL2, ELAVL3, ELAVL4, ELMO1, ELMOD1, ELP1, ELP2, ELP5, EMC3, EMC7, EML4, ENDOD1, ENO1, ENO2, ENPP4, ENTPD3, EPB41L2, EPB41L5, EPDR1, EPHA5, EPHA7, EPHX4, EPRS1, EPS15, ERBB4, ERC2, ERG28, ERGIC2, ERGIC3, ERICH3, ERLEC1, ERMARD, ERMP1, ERO1A, ERO1B, ERP44, ESD, ESYT2, ETFA, ETFDH, ETNK1, ETV5, EVI2A, EWSR1, EXOC5, EXOC6, EXOG, EXOSC7, EXTL2, FADS1, FADS3, FAIM2, FAM120A, FAM171B, FAM174A, FAM185A, FAM193A, FAM217B, FAM219B, FAM3C, FAM8A1, FANCL, FAR1, FARSA, FARSB, FASTKD2, FAXC, FBXL2, FBXL3, FBXO11, FBXO21, FBXO3, FBXO33, FBXO42, FBXO7, FBXW2, FBXW7, FCGR2A, FCHO2, FDFT1, FERRY3, FEZ1, FGF12, FGF13, FGF14, FGF9, FH, FHIP2A, FHL1, FIGN, FKBP1B, FKBP3, FLACC1, FLRT2, FLRT3, FLVCR1, FNBP1L, FNDC3A, FOCAD, FOXG1, FOXJ3, FOXRED1, FRAS1, FREM1, FRMPD4, FRYL, FSTL5, FTH1, FTL, FUBP1, FUNDC1, FUS, FUT9, FXYD6, FYRD1, FZD3, G2E3, G3BP1, GABARAPL2, GABBR1, GABBR2, GABRA1, GABRA2, GABRA4, GABRA5, GABRB1, GABRB2, GABRB3, GABRG1, GABRG2, GAD1, GAD2, GALC, GARNL3, GATM, GBA2, GCA, GDAP1, GDI2, GET1, GFM2, GGA2, GGPS1, GHITM, GLCCI1, GLCE, GLIPR1, GLMN, GLRB, GLS, GLS2, GLT8D1, GLUD1, GMFB, GMPR2, GNAI1, GNAQ, GNAS, GNL3, GNPAT, GNPDA2, GNPTG, GOLGA4, GOLGA8B, GOLGB1, GOLM1, GOLM2, GOLT1B, GOPC, GOT1, GPAT2, GPATCH8, GPBP1, GPCPD1, GPD2, GPHN, GPM6A, GPM6B, GPR137C, GPR155, GPR22, GPRASP1, GRAMD1C, GRAMD2B, GRIA3, GRIA4, GRID2, GRIK1, GRIK2, GRIN1, GRIN2A, GRIN3A, GRIP1, GRIP2, GRK3, GRM7, GSAP, GSDME, GSK3B, GSPT1, GSS, GSTA4, GSTK1, GSTM3, GTF2A2, GTF3C3, GUCY1A1, GUCY1B1, GUF1, GULP1, HACD3, HACE1, HACL1, HADHA, HAGH, HAPLN1, HAT1, HAX1, HCFC2, HCN1, HDAC3, HDAC8, HDX, HECTD2, HERC1, HERC3, HERC4, HERPUD1, HEXA, HEXB, HGSNAT, HIBCH, HIGD1A, HINT1, HIPK1, HIVEP3, HLA-A, HLA-C, HLF, HLTF, HMBOX1, HMBS, HMGB1, HMGCR, HMGCS1, HMGN1, HMGN3, HMGN4, HNRNPA2B1, HNRNPA3, HNRNPDL, HNRNPH1, HNRNPH3, HNRNPU, HOOK2, HOPX, HP1BP3, HPRT1, HRH2, HS6ST3, HSD17B4, HSD17B7, HSP90AB1, HSPA12A, HSPA14, HSPA5, HSPA8, HTATIP2, HTRA1, HYCC2, HYDIN, HYLS1, IAH1, IARS1, ICA1, ICE2, ID2, IDH1, IDH3A, IDH3B, IDI1, IER3IP1, IFFO1, IFIT5, IFNAR1, IFNGR1, IFRD1, IFT43, IFT80, IGF1, IGIP, IGK, IGL, IGSF8, IKZF5, IL1RAPL1, IL6ST, ILF2, IMMT, INA, ING4, INPP1, INPP5F, INSIG1, INSIG2, INTS10, INTS2, IQCK, IQSEC1, IRS2, ISCA1, ISCU, ITFG1, ITGAV, ITGB8, ITM2B, ITM2C, ITSN2, IVNS1ABP, JAZF1, JKAMP, KANSL3, KAT2A, KAT2B, KATNBL1, KBTBD11, KBTBD2, KBTBD6, KCNA3, KCNAB1, KCNC2, KCNIP1, KCNJ3, KCNJ6, KCNK1, KCNK6, KCNMB2, KCNQ3, KCNQ5, KCNT2, KCTD12, KCTD16, KCTD6, KDELR2, KDM5A, KHDC4, KIAA1191, KIAA1549L, KIAA1586, KIF1C, KIF2A, KIF3C, KIFAP3, KIFBP, KIT, KITLG, KLC1, KLF12, KLHDC1, KLHDC2, KLHL11, KLHL12, KLHL2, KLHL24, KLHL28, KLHL32, KLHL5, KLHL7, KLHL9, KMT2A, KMT2B, KMT2C, KMT2D, KPNA2, KPNA6, KPNB1, KRAS, KYAT3, L3HYPDH, LAMP2, LAMP5, LAMTOR5, LANCL1, LAPTM4A, LARS1, LBR, LCLAT1, LCMT1, LCOR, LDHA, LDLRAD4, LEMD3, LEPROTL1, LGALS8, LGI1, LGI4, LGMN, LIFR, LIG4, LIN7C, LINGO2, LIPA, LMAN1, LMBR1, LMBRD1, LMBRD2, LMO7, LNPK, LONRF2, LPCAT4, LPGAT1, LRATD1, LRCH3, LRP11, LRP6, LRPPRC, LRRC28, LRRC40, LRRC49, LRRC4C, LRRC58, LRRC8B, LRRFIP1, LRRN3, LSAMP, LSM1, LSM14A, LSM8, LTA4H, LTAP1, LTN1, LUC7L3, LYPLAL1, LYSET, LZTFL1, MACF1, MACIR, MADD, MAF, MAGED1, MAGED2, MAGEH1, MAGI1, MAL2, MAN2A1, MAN2A2, MAOB, MAP1A, MAP1B, MAP3K13, MAP3K2, MAP4K3, MAP4K5, MAPK1, MAPK10, MAPK11, MAPK1IP1L, MAPK8, MAPK9, MARK1, MAT2A, MBLAC2, MBNL1, MBNL2, MBOAT2, MBP, MBTD1, MBTPS2, MDN1, ME3, MEAF6, MED10, MED14, MED21, MED23, MED6, MED7, MEF2A, MEGF9, MEMO1, MEST, METTL17, METTL3, METTL9, MFAP3, MFF, MFN1, MFSD8, MGA, MGAT4A, MICOS10, MICU2, MICU3, MIGA1, MINDY3, MKLN1, MKNK1, MKRN1, MKRN2, MLF2, MLH1, MLLT11, MMADHC, MMP16, MMS19, MMUT, MOAP1, MOB1B, MON2, MORF4L2, MOSPD2, MPHOSPH8, MPP1, MPV17, MRFAP1L1, MRPL15, MRPL18, MRPL19, MRPL32, MRPL33, MRPL39, MRPL50, MRPL51, MRPS14, MRPS21, MRPS22, MRPS6, MRPS9, MRRF, MRS2, MSH2, MSI2, MSMO1, MT-ATP6, MT-ATP8, MT-CO1, MT-CO2, MT-CO3, MT-CYB, MT-ND1, MT-ND2, MT-ND3, MT-ND4, MT-ND4L, MT-ND5, MT-ND6, MT1G, MT3, MTERF2, MTERF3, MTG1, MTHFD2L, MTMR4, MTMR6, MTMR7, MTMR9, MTOR, MTSS1, MTUS1, MTX2, MTX3, MXI1, MXRA7, MYEF2, MYH10, MYL12B, MYL6, MYNN, MYO16, MYT1L, N4BP2L1, NAA25, NAALAD2, NAE1, NAP1L1, NAP1L2, NAP1L5, NAPB, NAPEPLD, NARS1, NAT10, NBPF8, NCAM2, NCBP1, NCBP2, NCEH1, NCKAP1, NCOA2, NCSTN, NDFIP1, NDRG3, NDUFA9, NDUFAF1, NDUFAF7, NDUFB3, NDUFB4, NDUFB5, NDUFB8, NDUFC1, NDUFS1, NDUFS2, NDUFV2, NECAB1, NECAP1, NEDD4L, NEDD8, NEGR1, NEIL1, NEK1, NEK9, NELL2, NETO1, NETO2, NF1, NFIA, NFIB, NFIX, NGDN, NGLY1, NHLRC2, NHLRC3, NIN, NIPA1, NIPAL2, NIPSNAP3A, NIPSNAP3B, NIT2, NKAIN2, NKRF, NKTR, NLGN4X, NLGN4Y, NLK, NMD3, NME5, NME7, NMNAT2, NMT1, NMT2, NOAZFP, NOVA1, NPAS3, NPEPPS, NPM2, NPR2, NPRL2, NPTN, NPY1R, NR1D2, NR2C1, NR3C1, NR4A2, NRBP2, NRCAM, NREP, NRGN, NRIP3, NRSN1, NRSN2, NRXN2, NRXN3, NSF, NSG1, NSG2, NSMAF, NSMCE3, NT5C2, NT5C3A, NTAN1, NTN4, NTNG1, NTRK2, NUDT16L1, NUDT21, NUDT5, NUMB, NUP133, NUP160, NUP42, NXPH1, NXPH2, OAT, OCIAD1, ODR4, OGA, OGFRL1, OGT, OLA1, OLFM3, OMG, OPCML, ORC4, ORC5, ORMDL1, OSBPL6, OSER1, OSGEP, OSTM1, OTUB1, OXA1L, OXCT1, P4HA1, P4HTM, PAAF1, PAFAH1B1, PAIP2, PAK1, PALLD, PAM, PAN3, PAPOLA, PAPOLG, PAPSS1, PAQR3, PARK7, PARM1, PARP2, PARP8, PCDH7, PCDH8, PCGF5, PCLO, PCMTD2, PCNP, PCNT, PCNX2, PCNX4, PCP4, PCP4L1, PCSK2, PCYOX1, PDCD2, PDCD6IP, PDCD7, PDE1C, PDE8A, PDE8B, PDHB, PDHX, PDIA3, PDIA6, PDK3, PDZD9, PEG3, PELP1, PEX11B, PEX2, PEX3, PEX5L, PFDN5, PFKM, PGAP1, PGAP4, PGGT1B, PGM2L1, PGM3, PGPEP1, PGRMC1, PHC3, PHF3, PHKB, PHLDA1, PHLDB1, PHLPP2, PHTF2, PHYHIP, PHYHIPL, PI4KA, PIAS1, PIAS2, PIGC, PIGF, PIGK, PIGT, PIK3C3, PIK3CA, PIK3CB, PIK3R4, PIKFYVE, PIP4K2C, PIP4P2, PIP5K1B, PITPNB, PJA2, PKD2, PLA2G4C, PLAA, PLAGL1, PLCXD3, PLD3, PLEKHA1, PLEKHB2, PLEKHH1, PLK2, PLOD2, PLPP5, PLPPR4, PLPPR5, PLRG1, PLS3, PM20D2, PMM1, PMPCB, PMS1, PNISR, PNMA2, PNMA5, PNPT1, PNRC1, POGLUT1, POGZ, POLI, POLR1C, POLR2B, POLR2C, POLR3E, POMT1, POT1, POU2F2, PPA1, PPA2, PPAT, PPHLN1, PPIB, PPID, PPIG, PPIP5K1, PPIP5K2, PPM1A, PPM1B, PPM1E, PPM1K, PPP1CB, PPP1CC, PPP1R12A, PPP1R2, PPP2CA, PPP2R1A, PPP2R3A, PPP4R1, PPP6C, PPP6R3, PPT1, PPWD1, PQBP1, PRAF2, PRCP, PRDM2, PRDX1, PRDX3, PRDX6, PREPL, PRICKLE2, PRIM1, PRKAA1, PRKAA2, PRKACB, PRKAR1A, PRKCI, PRKD1, PRKDC, PRKRA, PRMT1, PRMT9, PRNP, PROSER1, PROX1, PRP4K, PRPF38B, PRPF8, PRPSAP1, PRRC2C, PSAP, PSAT1, PSD2, PSMA1, PSMA2, PSMA3, PSMA5, PSMC2, PSMD1, PSMD10, PSMD12, PSMD4, PSMD6, PSMD7, PSMG2, PSRC1, PTAR1, PTBP2, PTBP3, PTCD3, PTCHD1, PTCHD4, PTDSS1, PTEN, PTPRD, PTPRE, PTPRG, PTPRK, PTPRM, PTPRR, PTPRT, PTPRZ1, PUM2, PUM3, PURG, PUS7L, PXK, QKI, QPCT, RAB11A, RAB14, RAB18, RAB1A, RAB24, RAB28, RAB2A, RAB30, RAB31, RAB3C, RAB3GAP2, RAB3IP, RAB4A, RAB6A, RAB7A, RABGGTB, RABL6, RAD21, RAD51C, RAF1, RALGAPA1, RALGAPB, RALGPS1, RALYL, RAN, RANBP17, RANBP6, RANBP9, RANGAP1, RAP1GDS1, RAP2A, RAPGEF6, RARS1, RARS2, RASA1, RASGRP1, RB1, RBAK, RBBP4, RBBP6, RBBP7, RBFOX1, RBM25, RBM26, RBM4, RBM48, RBM5, RBPJ, RBX1, RC3H1, RCAN2, RCBTB1, RCBTB2, RCN2, RDH11, RECK, REEP1, REEP5, RELN, REPS1, RETREG2, RFC4, RFK, RFX3, RGL2, RGS2, RGS4, RGS5, RGS7, RGS7BP, RHBDD2, RHBDL1, RHOQ, RHOT1, RIC1, RIC3, RIC8B, RICTOR, RIF1, RIMBP2, RIMKLB, RIMS1, RINT1, RIPOR1, RLIG1, RMDN1, RMDN3, RMND5A, RMP64, RND3, RNF103, RNF11, RNF13, RNF139, RNF14, RNF146, RNF149, RNF170, RNF175, RNF180, RNF217, RNF34, RNF6, RNFT1, RNPS1, ROCK1, RPA2, RPL7, RPLP0, RPN1, RPP30, RPS13, RPS21, RPS25, RPS29, RPS6KA2, RPS6KA3, RPS6KA5, RPS6KA6, RPS6KC1, RRAGA, RRP7A, RSF1, RSKR, RSRP1, RTCB, RTF1, RTN1, RTN3, RTN4, RTTN, RUBCN, RUNDC3B, RWDD2A, RXFP1, RYR2, RYR3, SACM1L, SAFB2, SAMD8, SAMM50, SARAF, SASH1, SAT1, SC5D, SCAI, SCAMP1, SCARB2, SCCPDH, SCD5, SCFD1, SCG2, SCG5, SCHIP1, SCML1, SCN1A, SCN2B, SCN3B, SCOC, SCPEP1, SCRN1, SCRN3, SCYL2, SDCBP, SDHD, SEC16A, SEC24B, SEC24C, SEC31A, SEC31B, SEC61A2, SEL1L, SELENOI, SELENOK, SELENOS, SELENOT, SELENOW, SEMA6A, SEMA6D, SENP7, SERINC1, SERINC3, SERPINE2, SERPINI1, SERTM1, SESN3, SESTD1, SETD5, SEZ6L, SF1, SF3B1, SFMBT2, SFPQ, SFSWAP, SFXN1, SGCB, SGCE, SGK1, SH3BGRL3, SH3GL2, SH3GL3, SH3KBP1, SH3YL1, SIK3, SIKE1, SIRAL2, SIRT2, SIRT5, SIVA1, SKIC3, SKIC8, SKP1, SLAIN1, SLC11A2, SLC12A2, SLC12A5, SLC15A2, SLC16A7, SLC17A7, SLC18B1, SLC1A1, SLC20A1, SLC22A15, SLC22A17, SLC23A2, SLC24A2, SLC24A3, SLC25A12, SLC25A14, SLC25A27, SLC25A3, SLC25A36, SLC25A4, SLC25A40, SLC25A46, SLC25A5, SLC2A13, SLC2A3, SLC30A7, SLC30A9, SLC35A1, SLC35A5, SLC35B1, SLC35B3, SLC35F1, SLC35G2, SLC36A4, SLC37A3, SLC38A1, SLC38A2, SLC38A6, SLC39A6, SLC39A9, SLC3A2, SLC41A2, SLC41A3, SLC44A1, SLC44A5, SLC5A3, SLC60A1, SLC6A1, SLC6A15, SLC71A1, SLC7A14, SLC7A6, SLC8A1, SLC9A7, SLC9A9, SLIT2, SLITRK4, SLTM, SMAD9, SMARCA1, SMARCA4, SMARCAD1, SMCHD1, SMIM13, SMIM17, SMIM29, SMIM43, SMIM8, SMYD2, SNAP25, SNAPIN, SNRK, SNRNP200, SNRPA1, SNX10, SNX13, SNX14, SNX2, SNX5, SOCS5, SOCS7, SOD1, SOHLH1, SORT1, SOX6, SPAST, SPCS1, SPCS2, SPCS3, SPG11, SPIN1, SPIN3, SPINT2, SPOCK1, SPOCK2, SPOCK3, SPRED1, SPRY2, SPRYD3, SPSB3, SPTBN2, SPTLC1, SRCAP, SREK1, SRGAP2, SRI, SRP14, SRP54, SRPK2, SRRM1, SRRM2, SRRM3, SRRM4, SRSF1, SRSF10, SRSF11, SRSF2, SRSF3, SRSF5, SRSF6, SRSF7, SRSF8, SS18L1, SS18L2, SSBP2, SSR2, SSR3, ST3GAL5, ST3GAL6, ST6GAL2, ST6GALNAC5, ST7, ST8SIA1, ST8SIA3, STAG2, STARD3NL, STARD4, STARD7, STK38L, STRADB, STRAP, STRN, STT3B, STX10, STX16, STX17, STX7, STXBP1, STXBP3, STXBP5, STXBP6, SUCLA2, SULT4A1, SUMO1, SUN1, SUPT20H, SUPT7L, SV2A, SYCP2L, SYNE1, SYNJ1, SYNJ2, SYNPR, SYPL1, SYT16, SYT4, SYT7, TAC1, TADA1, TAF7, TAF9, TAF9B, TANC2, TANK, TAOK1, TARBP1, TARDBP, TASP1, TBC1D15, TBC1D19, TBC1D23, TBC1D24, TBCC, TBK1, TBL1XR1, TBPL1, TCAIM, TCEAL1, TCEAL7, TCF12, TCF20, TCIM, TCOF1, TCP1, TCTN3, TDRP, TECR, TEFM, TENT2, TENT4A, TERF1, TERF2IP, TESPA1, TEX2, TFB1M, TFG, TGOLN2, THSD7A, THY1, THYN1, TIA1, TIAL1, TIMM17A, TIMM21, TIMMDC1, TIMP2, TIPRL, TLE4, TM2D1, TM2D3, TM7SF3, TM9SF2, TM9SF3, TMBIM4, TMBIM6, TMCO1, TMED10, TMED2, TMED4, TMED5, TMEFF2, TMEM106B, TMEM106C, TMEM126A, TMEM126B, TMEM132B, TMEM135, TMEM144, TMEM14A, TMEM161B, TMEM165, TMEM168, TMEM170B, TMEM175, TMEM181, TMEM205, TMEM230, TMEM232, TMEM242, TMEM245, TMEM248, TMEM254, TMEM260, TMEM33, TMEM35A, TMEM47, TMEM50A, TMEM50B, TMEM59, TMEM67, TMEM68, TMEM69, TMEM70, TMEM87A, TMEM9, TMEM9B, TMSB4X, TMUB2, TMX2, TMX4, TNFRSF21, TNKS, TNKS2, TNPO1, TNRC6C, TOM1L2, TOMM20, TOMM6, TOP2B, TPGS2, TPI1, TPP1, TPT1, TRAK1, TRAM1, TRAPPC11, TRAPPC13, TRAPPC4, TRAPPC6B, TRAPPC8, TRHDE, TRIM13, TRIM23, TRIM36, TRIM9, TRIQK, TRMT10C, TRMT11, TRMT13, TRNT1, TRO, TRPC1, TSC22D1, TSEN15, TSEN2, TSN, TSNAX, TSPAN13, TSPAN3, TSPAN31, TSPAN7, TTBK2, TTC13, TTC14, TTC19, TTC21B, TTC3, TTC8, TUBA1A, TUBA4A, TUBB4A, TUBE1, TUFM, TUSC3, TXN, UBA1, UBA2, UBA3, UBA5, UBA6, UBE2D3, UBE2J1, UBE2N, UBE2T, UBE2W, UBL3, UBN1, UBR1, UBR3, UBXN2B, UCHL5, UCKL1, UFL1, UFM1, UFSP2, UGCG, UGGT2, UGP2, UHMK1, UHRF2, ULK2, ULK3, UNC50, UNC5D, UNC80, UPF3A, UQCC1, UQCC6, UQCR10, UQCRC1, UQCRC2, UQCRH, USP10, USP24, USP28, USP30, USP32, USP33, USP36, USP9X, UTP6, UTY, UVRAG, VAMP2, VAMP4, VAPA, VAPB, VCF1, VDAC2, VDAC3, VEZT, VHL, VMA21, VMP1, VPS13C, VPS29, VPS35, VPS36, VPS45, VPS4B, VPS50, VPS8, VSNL1, VSTM2A, VTA1, VWA3A, WASF1, WASF3, WASHC4, WASHC5, WDR11, WDR12, WDR17, WDR26, WDR33, WDR35, WDR36, WDR41, WDR47, WDR48, WDSUB1, WIF1, WLS, WNK1, WSB1, XBP1, XKR4, XPO4, XPR1, XRCC5, XRCC6, YARS1, YIPF3, YIPF4, YIPF5, YIPF6, YLPM1, YPEL5, YTHDC2, YTHDF3, YWHAG, YWHAH, YWHAQ, YWHAZ, YY1AP1, ZBED11, ZBED5, ZBED6, ZBTB20, ZBTB43, ZBTB7A, ZC2HC1A, ZC3H13, ZC3H7A, ZDHHC13, ZDHHC17, ZDHHC21, ZDHHC6, ZFAND1, ZFAND2B, ZFAND5, ZFAND6, ZFHX2, ZFYVE16, ZFYVE21, ZKSCAN8, ZMAT1, ZMAT4, ZMPSTE24, ZMYM6, ZMYND11, ZNF10, ZNF12, ZNF133, ZNF138, ZNF181, ZNF207, ZNF22, ZNF24, ZNF25, ZNF260, ZNF281, ZNF292, ZNF302, ZNF318, ZNF385D, ZNF430, ZNF451, ZNF519, ZNF529, ZNF536, ZNF540, ZNF546, ZNF573, ZNF587, ZNF606, ZNF609, ZNF638, ZNF641, ZNF644, ZNF69, ZNF706, ZNF708, ZNF711, ZNF770, ZNF776, ZNF791, ZNF83, ZNF841, ZNF875, ZNF883, ZNHIT3
